Paper: PMC9905826
Gene lists read by software from the paper's tables and supplementary files (Rummagene). Names were converted to human gene symbols, whatever the organism studied; row order is not kept.

Column: Table_2.xlsx-Sayfa1-Significant_HPV16-associated_DE-HPs
Caption: A total of 53 different significant drugs were found targeting 32 HPV16-associated DE-HPs ( **Supplementary Table 2**)  Click here for additional data file
Genes (10): CDK1, BRCA1, EZH2, TAP1, CCNA2, CDK2, NCOA1, JUN, E2F1, CCNE1

Column: Table_1.xlsx-Sayfa1-HPV16-Core_DEGs
Caption: core-DEGs, we found that 562 of the core-DEGs were common to both subtypes ( **Supplementary Table 1**)  Click here for additional data file
Genes (1284): ANG, ETFDH, C3orf52, HLA-B, HMGB2, DSCC1, RRM1, CPSF6, PRIM2, C1QC, MICAL2, PRKDC, C1orf174, UBXN7, TNFSF10, IRF7, LAPTM4B, RAE1, ACOT9, ARC, PTTG1, TMEM184B, PLEKHA5, DKK2, OPA1, LIN9, SLC39A2, NPC1, DUT, RPTN, ZNF677, LANCL1, PELI1, SPINK7, CKS2, MCM4, H2BC12, PIK3R1, SPP1, SYNGR1, SNRPB, PLAU, IDH2, NTNG1, KIF2C, FST, CEP350, CLIP4, JUN, ABCG1, SOSTDC1, DYNLT3, ARL4C, ZNF165, ZFP36, SLC25A5, AKR1B1, DNM1, CACYBP, COMMD4, HK2, KLHL7, NCAPH, CWH43, CRABP2, TUBA1A, RB1, ATAD2, MCM3, NEMP1, NDRG2, CTPS1, MAL, ATP13A3, CXCR2, EFEMP2, FAM107A, TPD52L1, SELP, MYZAP, FOS, ACOX2, CXCL13, CFD, KRTDAP, MARCKSL1, ESR1, FBXO5, CGNL1, GSK3B, BAK1, POLE, CLEC3B, RFC4, GJA1, MRPL9, SKA3, TYMS, NR4A1, SLAMF8, ASPA, SMS, GRIA3, NOSTRIN, GAS2L3, PRR11, HNRNPA3, ELAVL2, MYBL2, BAZ1A, E2F1, LTBP4, GNA14, ATP6V0B, TEAD4, NFATC2IP, TBX3, IFT25, C1orf116, ARHGAP28, TGM3, RHOJ, GPR22, FANCE, IFI44, IL12RB2, DSC2, GMPS, SART3, B4GALT4, PLXNA1, NSD2, CDCA3, TFRC, DPP4, EIF4EBP1, ESCO2, NRIP3, NETO2, RFK, CD248, TYMP, TP53, SASS6, RRM2, RPS6KA6, LYPD3, CLIC5, IL1R2, SMPDL3A, CCND1, KLK13, CIT, AGL, FMN1, TRAK2, CCNB1, TGFBI, ZNF273, CKAP2L, EDRF1, SERPINB1, DTL, CDH3, DSG1, GDPD3, ENTREP1, SMC2, PHLDA1, GYS2, LSAMP, AHNAK, FMO2, PCDHB5, TRMT5, PGBD5, GABBR1, ANKRD36B, RMI1, CELSR3, PPAT, ITGB4, ENO2, SAC3D1, ZNF426, GREB1, POLA2, ZNF107, MCM10, LGALSL, RFC3, PKHD1L1, PENK, IFI6, KPNB1, TNXB, ALDH1A2, ALOX12, SCML1, PCDHB15, CCL14, MRPL47, CDKN2C, KRT2, EED, MELK, CENPN, TPR, RAB11A, SRSF4, RECQL, DKC1, PAQR4, TOP2A, SREBF1, KLK11, POLE2, AGO2, CEL, GTF2E1, SCEL, PLSCR1, RAD54L, DEPTOR, ADAM10, AKR1B10, IPO9, CDC25A, PRC1, ATP2C1, SLC25A36, IRF1, CORIN, PIR, NUP85, IFI30, GPX3, NASP, CENPF, ZFHX4, SMAGP, MCM8, LRP1B, ZWINT, H2AZ1, HNMT, SLIT3, SNRK, RSRC1, ITPR2, FOXD1, LDB2, MCM6, SRSF10, WWC1, SH3BP5, MRM2, TMPRSS4, HMGXB4, SYCP2, LIN7A, ERVMER34-1, ELL3, PRPS1, KCNAB1, ZBTB16, DHX9, NSG1, DNAJC9, IL32, DDIT4, CLIC3, PTPRF, RORB, IL20RA, COL7A1, NAA50, HIGD1A, SULT1B1, TPPP3, MSRB3, ACOT7, APMAP, RPL14, ZNF844, MEST, DUSP1, CA2, MAP1A, YOD1, HMGB3, ZNF148, TMPRSS11B, ABCC9, USP18, HMMR, TNNT1, HLTF, KRT13, LGALS7, PSMB2, APOC1, CCNA2, ANKRD46, KIF15, PTP4A2, MGME1, LIG1, CYP3A4, TPGS2, EGFL6, NUSAP1, MARCHF6, PLK4, YWHAH, MSMO1, HMGN2, CLCN3, DLG2, TMPO, FBN1, PSRC1, USP1, FOXRED2, MET, RAD51AP1, BARD1, ZSCAN18, ATP6V1C2, PCDH18, WDR76, CACNA2D3, LBR, RAB15, APOD, GPM6A, CHEK1, NR4A3, BUB1B, NEK2, ANO2, LRRK2, MCM5, ADAM33, CIRBP, ZNF185, BUB3, ADCY4, TACR1, BRIP1, NEFH, HENMT1, CCT5, TRPC6, ITGA8, ADCYAP1R1, PPP1R12A, AKAP7, IRS2, LOX, TMEM40, TDRKH, MAB21L4, ASS1, HSP90AA1, RIN2, CEP72, FANCG, MTFR2, APOO, KLK7, EFNB2, DNAJB11, ABCC5, TCP11L2, EIF2AK2, FANCI, IDO1, CENPH, GATM, OCIAD2, HOXC6, CPAP, IFIT3, ACAT1, GINS1, TARDBP, ME3, GTSE1, PRCP, PAMR1, HAUS7, FANCB, STRIP2, ICAM1, CCNF, ME1, FOXM1, INPP5F, TFAM, MUC4, CRISP2, LY75, NUP62, RASEF, GPI, ZNF367, CHAF1B, OIP5, EPS8L2, CKAP2, ARHGAP4, PDE2A, SBNO2, IFI35, MEDAG, UMPS, YEATS2, DCLRE1B, PCLAF, HPRT1, FAS, AFDN, SLC27A6, POLR2H, HAUS8, ZFP28, EGR1, ZDHHC23, SLC2A13, PAPPA2, RPL29, HOPX, HPGD, BBX, KCNJ15, CMPK2, NDC1, THSD4, SLIT2, DNMT1, DCLK1, DMKN, MOCOS, VSTM4, CASTOR1, MYLK, LRRC8D, RFC5, TMPRSS11E, TRAF4, ANK2, TJP1, LSR, TEK, CA9, GZMB, MED15, CDSN, PSMD2, TTF1, SAT1, SLC20A1, CAB39L, ABI3BP, PAPSS2, MYO10, GLTP, NR2C2AP, VRK1, COL14A1, ADAM8, DPT, EFHD2, RPL27A, DNAI4, SLC16A1, ALOX12B, EYA1, HNRNPA1, OCA2, FGF14, EPHB6, TM4SF18, MCM7, SLPI, CCDC93, FANCD2, H1-2, ARHGEF25, DEPDC1, ENDOD1, NEGR1, LRRFIP2, FAM111B, GUSB, FGFR2, INHBA, KIFC1, PDE1A, CYBC1, RCC2, MTHFD1, TNFRSF10B, MMP1, SS18L1, ANP32E, CLDN17, GHR, TRIM29, APP, COX17, NHSL3, DLGAP5, DAB2, SERPINB13, SLC24A3, SH3BGRL, MDC1, BRD3, ACP3, DCLRE1C, PTK2, NFATC4, THSD7A, JAM2, ITIH5, CEP85, SLCO2A1, SLURP1, VBP1, ARHGAP11B, BTG2, SMC1A, PARP2, OAS1, FMOD, RBBP4, SDC4, PPP1R3C, COL21A1, LOXL2, HNRNPK, MKI67, PRELP, HSP90B1, FANCL, SHCBP1, HLA-A, ATR, EFNA5, NDN, PRPS2, RBBP7, UHRF1, SCARA5, SPAG5, BORA, CDC7, ZNF334, PLOD2, LMNB2, SPON1, SPEN, CBX3, SUZ12, ADGRB3, DEGS1, ARHGAP20, CDK2, HSPB8, DSN1, TROAP, HOXC10, IVL, POLA1, CMC2, RPS25, SUMO3, SLC16A9, GAA, APOL2, CYP2C18, ANKLE2, WNK1, POLQ, TRIM28, BCHE, ACYP1, GALNT2, MAOB, LRRFIP1, SPC25, AIM2, KLHDC7B, HAT1, OTUD7A, CSRNP1, EMCN, LAMB3, BLM, CDCA5, IGF2BP3, BBOX1, CADPS, DONSON, ZNF43, EREG, CCDC88C, SPRY1, PSMC3IP, STMN1, TMEM97, SPRR1A, PRSS27, DACH1, NDRG1, GCH1, TOR3A, ANO10, GTPBP8, RGS22, ZNF415, PLK1, ID4, CKS1B, DLC1, FAM110A, KLHL2, SKIL, ITGA3, INTS7, SNRPA, ECM2, CDT1, ALOX15B, PROK1, SLC35G2, GFOD2, WDHD1, MLF1, SLC1A5, DBF4, RPA2, IGF2BP2, CRISP3, MICB, TOPBP1, FTL, RUNX1T1, CENPE, TACC3, RPL39L, SLC16A6, NONO, TST, KRT7, MSH6, PLK2, IFI27, GEM, MSL2, ZNF626, SAP30, KLF4, DIAPH2, HSPD1, TRIP13, UBE2A, KLF6, MAST4, TRIM59, MRGBP, NIBAN1, KIF22, CYP4F22, SKP2, EZR, TSPO, PITPNA, LRRC8B, DDX39A, SNRPN, DNAJC13, TXLNA, MYH11, ELF3, HEBP2, EZH2, MRGPRF, CDC25B, ELL2, NUF2, SCUBE2, FXR1, CRCT1, CBX1, IL33R, EFCAB11, WDR5, RORA, RGN, DDX60, TAGLN2, SLC16A7, SFRP1, FN3KRP, CYP3A5, SORBS1, MTF2, U2SURP, RHCG, CTSS, ANLN, KIF4A, LAMP3, CRNN, SPEF2, DRC9, SCPEP1, HS6ST2, EPHA5, CLTB, THOC2, CXCL1, MASP1, STAG3, CHAF1A, MECOM, LRR1, CDC45, AIF1L, IFI44L, CDK16, TFDP2, SPRR3, RGS5, PLAGL1, TACC2, LDOC1, RNPS1, FGF10, NPY1R, ACKR1, KAT6B, APLF, SLC18A2, SEMA6D, UBE2C, IGFBP5, RASAL1, PIEZO2, GPR137C, ADSS2, DHFR, MORC4, SMC4, PSMB9, CCL18, FXYD7, TK1, COMMD2, SPINK5, CXCL14, CKLF, RBL1, MMP19, KIF18A, CFH, PLAC8, SIVA1, MX2, CENPU, ERBIN, PIK3R3, NDC80, DEK, RFX5, ISL1, PSIP1, CDC25C, ARHGAP11A, ERCC6L, CMSS1, AURKB, NEIL3, ZNF471, XAF1, YPEL5, AMACR, PIK3R4, RND3, SCNN1B, UPK1A, HOMER2, GINS4, LPAR1, STK3, RNF114, SLC2A1, FRMD4B, LAMA2, BST2, SHC3, DOCK9, PGM5, FCER1A, TBC1D15, ZYG11A, KPNA1, PARP12, TGFBR3, SPC24, MUC1, KRT78, FLG, C5orf22, PDGFRA, WNT5A, MGLL, ARG1, KLK6, NDP, NQO1, DDX11, ITGA6, LSG1, FMR1, BRI3BP, BARX2, CIP2A, FEN1, PLA2G4D, SLC9A7, MFHAS1, KHDRBS1, GSTA4, HDGF, ZNF134, NMI, GEN1, KNL1, DIAPH3, NPEPPS, NAAA, SENP5, EPHB2, MAD2L1, SLFN13, RRAGD, FLRT2, SOX5, H2BC4, PSMB8, FOXF2, CDCA8, KNTC1, PGR, NSL1, CENPI, EDNRA, TTK, UNG, AR, H2AZ2, PDE5A, RSAD2, PI16, GYG1, SNRNP25, DIO2, NEDD4L, RBM15, NAV3, SNRPG, KRT6A, ILF3, SPART, BCL6, ZNF541, CBX5, TTC39A, FIGNL1, TMEM132C, FZD6, PLSCR4, TXNRD1, DVL3, SULT1A1, SLC5A3, KPNA2, GJB2, PSMB10, ENDOU, EMP1, RIGI, KLK12, STAG1, IGF1, ARPC1B, EDA2R, IFIH1, OSBPL1A, MBD4, SAMD5, AKIP1, RAD51, RDH12, LYVE1, CLEC1A, GARNL3, MAPK10, HSPBAP1, HERC5, HELLS, TTF2, ALCAM, KLK8, SNX10, CDCA2, RBMS3, SYNM, ZWILCH, LAMC2, DEPDC1B, HMGCS1, ACTL6A, RPL15, CDKN2A, KLHL24, TICRR, LSM2, BRCA1, SPRR1B, UPF3B, FANCA, CEP128, SRSF1, F10, CCBE1, LUC7L3, ORC6, FHL1, DTYMK, STARD7, CDA, CA5B, RPA1, DKK3, KIF18B, TUB, DEFB1, MGA, CENPO, ZNF614, ORC1, ASPM, EDN3, TMPRSS11D, HLA-F, TRPS1, PBK, MAGEF1, TAPBP, ZNF493, ECT2, KRT1, CENPM, CDC6, SLC5A1, DNM3, SLC6A8, DSG2, KIF11, ZEB2, GINS2, LPGAT1, DYRK2, MMP12, ITM2A, PTK6, FAM3D, TMEM106C, PDZRN3, FUBP1, NOVA1, CHEK2, RAB2A, SBSN, ECI1, MYO1B, UBE2S, PPM1K, SPARCL1, CYP4V2, KNSTRN, BUB1, KIF23, APOL1, MTERF3, GAS7, VAT1, PERP, RIBC2, PLEKHG4, UBR7, ARL6IP1, ELF4, RACGAP1, PDCD6, TAP1, ATP1A1, IL18, FAT1, ZNF439, BEX4, CGAS, VOPP1, EPCAM, MRPL3, GUCY1A1, AOC3, DIPK2B, STIL, NUDT1, KLK10, RBM25, MX1, KRT6B, OAS3, CDC20, LMNB1, TYK2, MTHFD2, MMP10, GPD1L, HSPA6, ADAMTS5, C7, LYN, KCNS3, PPL, MCM2, TP53I3, SOX30, RPN1, DENR, RECK, ECI2, CLEC2B, PSMB4, SMC3, EFNA1, UBE2T, CRYL1, PTGIS, ISG15, MAGI1, NUP62CL, PAK2, CCNE1, TBC1D31, CYYR1, NCAPD2, UCP2, GPSM2, CDKN3, KIAA0232, APOBEC3B, HAUS6, MSH2, PRKG1, NELL2, RELN, CENPA, CD177, RBP7, SLC45A4, SCNN1G, FUT8, AQP1, SASH1, CHML, PTGER3, CCNE2, STOM, RPN2, SMAD3, TIPIN, CSE1L, PARL, SLBP, UBL3, PAIP2B, HJURP, COLGALT1, TRPC1, LRIF1, KHDC4, CD36, CCNB2, E2F3, TPX2, RAD21, CRYAB, GULP1, CXCL8, SMC6, LAPTM5, SVEP1, EXT1, LGI4, HDAC1, ACKR3, CDCA4, NCOA1, ITGB3BP, LGALS8, RCCD1, BIRC5, PFKFB3, CEP55, KANK1, SMARCD3, ARMCX1, PRICKLE2, ELAVL1, EDNRB, GAB1, PLA2G7, ISG20, MAP3K12, KIF20A, LHFPL6, RUVBL1, BNC2, RPS6KA1, LPAR6, ILF2, FNDC3B, PALMD, PSMG1, CXCL9, NFE2L3, PARP1, NUP210, RALGAPA1, SEMA4B, GSTM5, CENPK, CREB3L2, ABCA8, CD69, GAS1, PDGFD, KAT2B, KIF14, TMSB10, VSIG10L, PRRX1, SPNS2, CCDC150, CXCL12, PRSS23, GALNT5, ZHX2, ZNF583, TCF19, SULT2B1, IFI16, SCO2, RHOB, POLD3, ANXA1, DNA2, PRSS3, PLAUR, NUP155, CNFN, GSDMB, ATF3, SHOC1, ACVRL1, ZNF280D, ANXA9, OASL, C1QB, CYP2B6, IL1A, GADD45B, MIS18A, SYNPO2, ARFGAP3, LRP8, DAAM1, TIMELESS, PHTF2, SENP2, DCN, MAP3K21, ACSS3, CYP3A7-CYP3A51P, STAG2, LY6K, CANX, RBP1, ABCB1, HMCES, FSCN1, PRKCI, ALDH1A3, PEX3, SYNE2, LONRF1, CBLB, CILP, SC5D, KCNJ3, MOSPD1, PLAT, E2F8, ITPR3, PEG3, IL1RN, TNFAIP8, RFWD3, NCAPG2, ZNF91, FOSB, CITED2, AURKA, CHN2, TMT1A, FAM13C, MMP9, HBA1, HPS3, SLC33A1, SSX2IP, EGR3, ADAR, IQCB1, PTPN6, SLC15A1, GMNN, NUP107, SYNGR3, LPIN1, STAT1, SHMT2, THRA, PRIM1, NCAPG, EXO1, PCNA, EGLN3, NCF2, KRT4, PTGDS, ASF1B, CDK1, CLDN8, INSYN1, HSPB6, TPRG1, TRDMT1, PDXK, DYNC2I2, ADA, GPRASP1, KRT19, VEZF1, SIDT2, HEY1, TIA1, DCPH1, MELTF, AREG, LHX2, RANBP1, RNASEH2A, PI15, ELOVL6, KRT10

Column: Table_1.xlsx-Sayfa1-HPV18-Core_DEGs
Caption: core-DEGs, we found that 562 of the core-DEGs were common to both subtypes ( **Supplementary Table 1**)  Click here for additional data file
Genes (1131): KLK11, ZRSR2, GON4L, TAGLN2, HOXB6, SHC1, SASH1, AHNAK2, MCM10, TRAF4, HS3ST3A1, TSPO, RPL14, NFATC2IP, MCM5, VAMP8, TUG1, IL13RA1, CEP57, TRIP13, ITGB8, SF3B1, TFAM, CDC25B, TFRC, DNMT1, CSPP1, ARL1, MYO1B, PTBP1, TMEM184B, CERS2, PHIP, TK1, HERC5, PTDSS1, CCDC88A, MLEC, PTK2, LYPD3, CEP350, FGFBP1, BAZ1A, KRT10, SCAMP1, RER1, PKP1, LAPTM4B, PSMB9, MFHAS1, LGR4, YBX1, SEPHS1, SPEN, METTL13, MTHFD2, FIRRM, EIF2AK2, HAUS7, KIF4A, CRYL1, GOLGA8A, DPP4, NBN, E2F3, CEBPB, CAPZA2, HOMER3, TRAK2, TARDBP, ECT2, NUCKS1, ANO10, DUSP1, DDX39A, GAS1, PPP1R3C, KAT6A, PKN2, PLAGL1, LST1, KIF15, RFTN1, ALDH3A2, COX17, ZNF706, FANCL, VRK1, ARPC2, DVL3, ADAM12, ZWILCH, H2AC18, CLTB, PRRC2C, FUT6, DAAM1, MYO10, SMC3, BARD1, HSP90B1, IPO9, FZD1, SERPINB1, NUP210, APOL1, APOC1, NAA40, KRR1, MICB, EIF1, SLF2, AR, ANP32B, CFH, SP100, SYPL1, HOPX, PDS5B, NSD2, TPD52L1, KLHL20, ICAM1, NCAPD2, PITPNA, TACC3, TP53I3, MAP7, R3HDM1, MTDH, DDX60, LPP, AP2S1, FARP1, UBE2G1, KPNA2, KRT4, PROCR, IQGAP2, RAB29, ATP2B4, EXOC7, ZWINT, FAXDC2, GMPS, NDC80, TMEM9B, TOP2A, SIX1, RAD51AP1, DPY19L1, ISG15, ADAM28, BTF3, FXR1, GCNT1, ANP32E, ENDOU, PCNA, TRPS1, CTSB, TXLNA, FEN1, TMSB10, SPINK2, UBE2C, COL4A1, BUB1, CENPM, DESI2, DEK, LRRFIP1, ZSCAN18, TSPAN9, ACSL1, NIBAN1, RNASEH2A, GUSB, TRIO, ITGB1, STAT1, ZNF224, CCAR2, PSMD2, ST13, TMEM43, BCAP31, RRM1, BUB3, HIPK2, MKI67, PSMC3IP, H2BC5, BRWD1, HPGD, GATM, NUP107, USP33, GINS1, IFI35, KIF2C, ATF5, DSP, H2BC12, AGO3, KPNA1, PIK3CB, CLGN, PLSCR1, DYRK2, MET, PPP1R12A, CDK1, RPL10A, MRPS33, YARS1, PINK1, RHOQ, POGZ, TCIRG1, MECOM, MAP2K4, TACC2, SART3, PPAT, ARL4C, AKIP1, PIK3R3, G6PD, NCF2, BEX4, SYNM, RAB3GAP1, ALOX15B, GMNN, TRIB2, MPZL1, UBXN7, RPN1, PPP2R5A, LRRC40, GLS, MCAM, TMPRSS11D, PSMD6, CKLF, RPS12, H2AX, MCM2, PARP2, ATP13A3, ASPM, CTPS1, LANCL1, SERBP1, DHTKD1, CD24, CAMSAP2, TUBB4B, MICAL2, IFI44, TTC22, RYR1, ATP8B1, DSC3, ARF4, IRS1, ZNF281, HDGFL3, TMPRSS11E, CDA, RAD21, EREG, RBCK1, POLR1D, NOD2, NLGN4X, TRIM16, PDIA4, BICD1, DPP8, SYNGR1, OCA2, LRRC8D, IVL, KHSRP, RBPJ, USP48, MAX, RANBP1, HRK, TOR3A, GATD3, CAND1, PLD1, NCAPG, DCAF7, CENPA, HCCS, SPARCL1, NASP, PDP1, SDHA, ELL3, IL18, NDRG3, CFB, SLC39A14, KIF20A, NCOA1, GFOD2, RARRES1, WNT5A, ITGB4, SLC16A1, HAT1, PAX6, TGM3, KLK12, CRYZ, MAGEF1, CDC20, TRIM33, NMRK1, TNC, PAQR4, PTPRF, IGF2BP2, TPM4, OIP5, SMS, SMYD3, GSTA4, EMP1, TRAPPC3, CCT6A, ELOVL6, TPR, CENPN, CKS2, FHOD3, HSPA6, GPX3, LRP8, TAF9B, RPS9, COMMD10, UQCRFS1, MMP7, SET, INPP4B, IFT25, TRIM29, PNISR, ALOX12B, DROSHA, SLC30A9, DNAJB1, FCER1A, IMPA2, ADH5, MBNL1, HDLBP, FNDC3B, NUP62, TYMP, RGS14, FRMD4B, NANS, NUP43, GAMT, SCAF11, SORD, TIMELESS, TIPIN, KAT2B, CD47, RPS3A, C1QBP, HLF, GULP1, GPLD1, ZNF91, RBM41, PRPS2, CASK, RBL1, RAB15, SLC6A8, MAL, RPN2, CCNB1, ATR, TYMS, BBX, CENPI, C1QB, KIF14, CDC14B, MMP11, ALDH1A3, SPRR1A, MTRR, SHTN1, HMGXB4, SHCBP1, MPC1, JUP, IRF9, PPA2, STOM, LGALS7, EFNA1, SCCPDH, CHMP2B, APP, DHX35, MORC2, CDC42BPA, HMGB1, OSBPL3, LMNB1, AP3M2, ATP5F1A, EDN3, GTPBP8, PHTF2, HNRNPA1, IFI44L, CCNB2, UQCRC2, TSPYL1, AMD1, ARPC1B, THSD4, MED14, MAPK10, SLURP1, FGFR2, CLCN3, ANKRD36B, LSR, VPS13C, COL4A2, DTL, AAGAB, ZNF93, LIMCH1, RPLP0, UPK1A, TMEM165, KPNB1, VASP, PTPN2, RPL27A, NMI, HMGB3, GOLM1, LHX2, CSTA, EIF2S1, WDR1, GYG1, PGRMC2, MOCOS, KCNJ15, EEF1B2, ADAM8, CYP3A5, CREM, MGLL, XPNPEP3, EZR, RAI14, SHOX2, SLC35G2, COL21A1, RFK, PPIG, INHBA, SRSF10, CEP170, ARG2, SLC16A6, ACAA1, PPM1G, RMI1, SHMT2, CCN6, CDKN2A, CBX3, CA12, SUPT7L, TAB2, PTTG1IP, CAMK2N1, EFNA5, TNPO1, VGLL4, AAK1, ZNF587, SUZ12, SMC4, SUCLG2, SULT2B1, PGAP4, CLIC3, MCM3, HAUS2, TUBB3, SLC38A1, RPS25, SH3BGRL, USP18, SLC2A1, UBE2B, SCNN1B, CXCL13, CPT1A, DEPTOR, MRGBP, RASSF8, COTL1, PALM2AKAP2, PIP4K2A, TFDP2, ARHGEF10L, POLD3, FBXO3, FOXM1, ACYP1, TPX2, IPPK, CDHR1, GLTP, SLC1A4, STAU1, ELF4, TIMM8B, NID2, RO60, RAB11A, E2F8, RPS10, H3C1, ID4, TAOK1, FBXO11, TGM2, CYP2C9, SNX4, POLR2H, SNX27, RAB20, AKIRIN1, SNRPA, CXCL8, TTI1, GTSE1, DKK3, PALMD, HMMR, LUC7L3, THOC2, TOB2, SLC33A1, SRGAP2, TIPRL, PRPF40A, TMED3, ELOVL5, SAT1, RPL29, DCLRE1C, AK2, USO1, RACGAP1, LYN, SDHD, PLAU, GOLGA4, CACYBP, RHOBTB3, ENO2, SC5D, DDX18, TRA2B, LAMP3, PEX3, ANKLE2, CLDN8, SLC39A2, CEP55, BCLAF1, TBC1D31, CAPRIN2, MINDY1, CAB39L, ILF3, ZNF273, CIB1, STX7, PTTG1, PLCD1, SNRNP25, BLM, MDC1, BACE2, MPZL2, MMP9, UPF3B, ATP2C1, FN1, DAZAP2, SMC2, LYRM2, ATRX, POLE2, OAZ1, CTBP2, TMEM97, PTPRO, ZFC3H1, RPL36, LITAF, RSRC1, RAD54L, CCDC15, PXN, KDM5A, TOPBP1, POU2F1, S100A14, SPG21, OAS1, TP53AIP1, HEY1, PDGFA, ENDOD1, CCNA2, KLK8, RBBP7, TMEM260, ACTL6A, TLR2, PRSS3, MSN, SEL1L3, SUPT16H, NEBL, RSAD2, PITX1, RECQL, HOXB7, MCL1, YY1, ANXA1, GHITM, APOBEC3B, TTF1, SOX4, MTF2, KCND3, RAB27A, CEACAM7, DSC2, BCL6, ORC6, CYP2C18, UNC50, F8A1, RECQL4, COPG1, CAMSAP1, ALCAM, CSTB, MCM7, UBE2K, HMGB2, DUSP10, C11orf58, CCNT1, KDM4C, RAE1, RPL15, MAGOH, CNTLN, IFI16, PRPF31, RFC4, TPM1, INTS3, DBF4, IL1RN, AKR1B1, MBD4, NLRX1, GAS7, PTK6, HNRNPU, DST, ATP5F1C, STAG1, CBX5, PSMB4, MED1, GJA1, SAE1, NOL8, SOWAHC, CXCR2, DLGAP5, DDX11, RAD1, TBC1D8B, NDN, GINS2, POLR1B, NEK2, KLF6, PEX7, NOTCH2, DCN, PARP1, NDE1, RBM15, C1D, CRK, SCP2, SNAPC3, FYCO1, ODR4, GNS, ABI2, DSG1, RALY, ISOC1, SAFB, APMAP, HOXC6, MELK, ZBTB38, TEAD4, FN3KRP, SCEL, PWP1, RFC5, ACOT9, DHRS7, SCUBE2, RMND5B, C1S, WDR91, ZNF185, SMYD2, CFD, ZBED2, LAGE3, GSDME, SUPV3L1, CYRIB, SLC13A3, MMD, PSRC1, RRM2, ACBD3, YWHAH, PLAC8, USP1, KNTC1, ENTPD4, BBOX1, KIF23, KLF4, KRT1, MARCKSL1, IRX4, SNX3, HNRNPA3, SYCP2, SPTLC1, EHBP1, COL4A5, H1-2, HEXA, MMP1, AURKA, TRAPPC10, IL17RC, RXYLT1, ATAD2, SPRR3, TXN, TMF1, HSP90AA1, DEFB4A, SMG7, DEPDC1, NAGK, ITGB3BP, MREG, MAST4, FUBP1, AIM2, FANCG, SULF1, ADNP2, HSPBAP1, TRAF5, MUC1, ORC3, ATP5MG, UGGT1, DNPH1, RABGAP1L, MIEF1, CYP3A7-CYP3A51P, TUBA1A, CUL3, UBN1, TSPAN3, SERINC1, ALS2CL, PAK2, DBI, TPGS2, GM2A, DSG2, POLA1, OVOL1, SNX10, HSPA14, ARHGAP32, STIL, CXCL1, CWH43, ESF1, S100A9, HSPB8, SPP1, VSNL1, IL1R2, RAD23A, PDGFD, PHYHIP, S100A8, PDXK, AHNAK, RRBP1, EFCAB11, LPCAT1, DZIP1, PSIP1, EFNB3, CD9, RHOD, CCND1, BORA, RAB5A, RAB2A, MGA, RNPS1, DSN1, NCAPG2, ARHGAP8, CDKN2C, MSH6, MT1E, TTK, SLC25A36, NSG1, GPR161, ME2, FADS1, ATP10B, RETREG1, WSB1, FANCI, CHEK1, CDC7, H2BC12L, TBX3, FERMT1, MMP12, ADAM10, FAM162A, RPL21, HOXC10, ANKRD27, IGFBP3, CIRBP, PTGS1, TOB1, TMT1A, DYNLL1, CHD1L, PALB2, TMEM106C, ANKRD36, PPP2R1B, PRC1, KLHL2, WARS1, ALPK1, ACAT1, ACTB, AGPAT5, STAG2, KIF18B, ITPR2, GNA12, TMPRSS4, MSL2, ZNF148, VAPB, KIF11, FUT3, TST, CRCT1, ZNF835, LSG1, LAMC2, UCP2, MGST2, PTPN11, SULT1A1, NSL1, GUK1, NONO, WDHD1, RASIP1, PRKDC, FANCE, HMGCR, PSD3, TCIM, ACOX3, GALNT2, B4GALT5, CYBC1, LMBRD1, NUSAP1, PDCD6, CNOT7, TCF4, BRCA1, PFDN2, HEBP2, SNRPA1, PSAP, GOLIM4, HSPD1, ESR1, SLC9A1, CLCA4, PRSS2, MTHFD1, NETO2, CDC6, FLAD1, SPRR1B, SRRM1, ZNF451, SPINK5, TCF25, TNFSF10, RAB25, GSK3B, ISG20L2, FANCA, FBXL5, DUT, GTF2H3, RHOA, ANKRD12, SLC24A3, TGFBI, SPAG5, BAIAP2, DNASE1L3, CAST, CCNE2, SMC1A, DCTD, PRUNE1, HIGD1A, LIG1, SGK1, CELF1, GMEB2, ADAR, HSPA8, BUB1B, STMN1, PLOD2, DDX17, PEBP1, PSMA4, RAPGEFL1, LRRC1, RNF170, ITGA6, PERP, NOSIP, IFNAR2, VOPP1, PRKCI, HLTF, RAB13, HELLS, ZNF43, CHAF1A, PRR11, SAMSN1, MLF1, C2CD3, UBE2D3, OPA1, SLC5A3, ZNF771, SLC35A2, POLQ, ALAS1, SMC5, GPHRA, LAMP1, WNK1, CSE1L, CRISP3, DFFB, HELZ, LAMP2, ABR, PSPC1, XAF1, VPS13A, GART, PARP12, PTP4A2, PRPF4, KLHL7, HSPB1, VPS26A, KRT2, PTGER3, MPHOSPH9, GOSR1, ELL2, B4GALT4, INPP5F, MCM6, CXCL14, CLEC11A, DKC1, RFWD3, TNPO2, ACKR3, KRT13, PRPF18, HEATR1, RBM25, CD44, RAB31, CDH3, EIF4G3, YEATS2, PSMB2, KRT6B, FAM50A, U2SURP, TOLLIP, RFC3, CDC45, AKR1B10, MAFB, COA3, MAB21L4, GNAI3, WNT5B, VDAC2, RTN4, MRPS11, ARL6IP1, PPA1, ITM2B, ACAA2, CENPF, CD59, SKP2, PXDN, DONSON, ISG20, KHDRBS1, KHDC4, UBC, TUBA4A, NTS, CRNN, CDKN3, TBC1D15, DALRD3, USP13, PCLAF, UBAP2L, ZNF415, RGS1, RUFY1, CRYAB, PRKD3, IGF2BP3, CKS1B, ZNF750, YWHAZ, FOXD1, DEGS1, CCNE1, PPL, EZH2, ALOX12, NEMP1, CTSL, FAM13A, RPS8, FTL, TTC3, KLHL24, STK3, PTS, RHCG, MCM4, SMARCE1

Column: Table_1.xlsx-Sayfa1-Common_Core_DEGs
Caption: core-DEGs, we found that 562 of the core-DEGs were common to both subtypes ( **Supplementary Table 1**)  Click here for additional data file
Genes (560): HSPBAP1, ENDOD1, CDK1, NCF2, LRRC8D, CFH, ELF4, AHNAK, TMPRSS11E, CSE1L, NDN, TMSB10, EFNA1, ATP13A3, LYN, MYO10, MCM10, APOL1, CHEK1, LGALS7, DSG2, SMS, C1QB, HMGB2, HLTF, APOC1, CXCL13, SLC16A1, AKIP1, FANCA, ITGA6, CAB39L, ALOX15B, SPAG5, FNDC3B, ALOX12, RPN1, GINS2, CDA, TRPS1, FN3KRP, SLC39A2, GMPS, SPRR1B, KIF20A, TMPRSS4, MRGBP, CCNA2, E2F8, PARP1, GSTA4, HOXC6, GINS1, MAB21L4, MCM7, KLK12, DDX60, UBXN7, SPP1, GYG1, PEX3, CCNE2, HMGB3, SHMT2, RAB15, DYRK2, MAST4, IFI44, PRKCI, SLC2A1, ECT2, HSP90AA1, TK1, ANKLE2, KLHL7, DAAM1, ATR, DNMT1, ANO10, INHBA, ARL6IP1, HOPX, NFATC2IP, CEP350, ZNF415, ARPC1B, YWHAH, TPD52L1, TBX3, ADAM8, SART3, KIF4A, CYP3A7-CYP3A51P, STMN1, HMMR, PCNA, MELK, LANCL1, KIF2C, B4GALT4, RSRC1, SCEL, KCNJ15, ELL3, RFC4, GJA1, THOC2, RAD54L, TBC1D15, TTF1, ANKRD36B, RFC5, E2F3, SAT1, LAPTM4B, RFC3, TPX2, POLD3, TAGLN2, BBOX1, COL21A1, SERPINB1, CCNB2, PLAGL1, GSK3B, MOCOS, ENO2, MMP12, NETO2, RBBP7, RHCG, RECQL, IPO9, PLAU, PSRC1, TACC2, EFCAB11, FGFR2, RAD21, SMC1A, RFWD3, CWH43, TRIP13, LSG1, FRMD4B, ELOVL6, BUB1B, LUC7L3, TNFSF10, EREG, SNX10, SLC16A6, GAS7, GMNN, PLOD2, NUP107, ACOT9, WNK1, PPAT, PDGFD, NCAPG2, ELL2, BBX, KPNA1, SUZ12, CYP2C18, ALCAM, EZR, CTPS1, TOPBP1, TYMS, LAMP3, MYO1B, UCP2, MAGEF1, KRT2, KIF15, PPP1R3C, CCNB1, GTPBP8, PTK2, MAPK10, H2BC12, HPGD, SRSF10, EFNA5, ZNF91, IL1R2, ISG15, TIPIN, AR, POLQ, SPRR3, MARCKSL1, HSPA6, PAK2, PRR11, TFDP2, PSMC3IP, SLURP1, LIG1, SNRPA, PTGER3, CFD, CRYAB, CDKN2A, KHDRBS1, RAD51AP1, SPARCL1, HNRNPA3, WNT5A, DEGS1, NMI, VOPP1, KPNA2, ASPM, FOXM1, TIMELESS, DBF4, PLAC8, TSPO, STOM, ACAT1, CKS1B, GLTP, CENPA, TTK, CKS2, STAT1, TRAF4, BUB1, DUSP1, KRT10, POLR2H, BLM, XAF1, PITPNA, STK3, RBM25, KLK11, PALMD, HSPB8, SLC5A3, AKR1B1, NCAPD2, MBD4, HMGXB4, SH3BGRL, CENPF, SULT2B1, CYP3A5, IFI16, PPL, BUB3, CDC7, IFT25, KRT13, CBX5, IFI35, CDC25B, SPEN, KIF18B, COX17, CLDN8, DEPDC1, ID4, RPL27A, HSPD1, UBE2C, EMP1, MTHFD2, YEATS2, HSP90B1, LRRFIP1, FANCE, STAG1, DDX11, ZWILCH, U2SURP, BARD1, RAB11A, SYCP2, ANXA1, CENPM, USP1, SC5D, MCM6, HAUS7, NDC80, FXR1, PSIP1, FTL, MICB, IGF2BP2, MGLL, DTL, SMC2, SHCBP1, HAT1, MMP1, ISG20, LRP8, KRT6B, RBL1, MKI67, BEX4, SYNM, PERP, ZNF273, PTTG1, NUP210, DLGAP5, RBM15, MICAL2, MTF2, GPX3, PSMB4, POLE2, PPP1R12A, HIGD1A, RRM1, PLSCR1, BCL6, RRM2, FCER1A, ATP2C1, MECOM, TEAD4, PTP4A2, KLF4, AURKA, TST, PSMB9, DCLRE1C, VRK1, BRCA1, KLHL24, TOR3A, CRNN, NUP62, RFK, RMI1, IVL, ACTL6A, CRCT1, MTHFD1, ADAR, HOXC10, STIL, RNASEH2A, RSAD2, NCOA1, H1-2, EIF2AK2, SLC24A3, CHAF1A, OAS1, APP, KAT2B, CRYL1, CDC20, TMEM106C, WDHD1, SLC25A36, RNPS1, CACYBP, RANBP1, LHX2, RPL15, ZNF185, OIP5, LAMC2, RPL14, GUSB, TMT1A, RPL29, DKK3, TXLNA, PARP2, TRAK2, PCLAF, TUBA1A, TMPRSS11D, KLHL2, DKC1, ITGB3BP, ATAD2, TMEM184B, CYBC1, PAQR4, KIF23, DONSON, RACGAP1, KNTC1, SYNGR1, LSR, FANCL, ITPR2, FOXD1, MUC1, ZNF148, DUT, GFOD2, CDH3, NONO, FUBP1, HEBP2, UPF3B, SKP2, IFI44L, USP18, CXCR2, APMAP, DDX39A, TP53I3, SCUBE2, MCM4, KLF6, HERC5, ADAM10, HEY1, KPNB1, IL1RN, GAS1, GULP1, LYPD3, CDKN2C, BAZ1A, ICAM1, CRISP3, TMEM97, CLTB, PDCD6, ZWINT, CKLF, EZH2, NEMP1, RPN2, KIF14, GATM, CBX3, TFAM, ORC6, CEP55, CXCL14, FEN1, SLC33A1, CXCL1, NIBAN1, SMC4, KHDC4, APOBEC3B, NEK2, ACYP1, HNRNPA1, CDC45, CDKN3, PHTF2, DSN1, ALOX12B, SASH1, PIK3R3, SPRR1A, DSC2, MSL2, SULT1A1, CDC6, RAB2A, MMP9, SNRNP25, ALDH1A3, NASP, MAL, MGA, FANCG, ZSCAN18, TACC3, CLIC3, THSD4, MET, POLA1, HELLS, MFHAS1, UPK1A, MCM2, TPR, DVL3, EDN3, LMNB1, ZNF43, INPP5F, MCM3, TYMP, RPS25, AKR1B10, AIM2, ITGB4, STAG2, NSL1, CCNE1, CENPN, NUSAP1, ENDOU, PRKDC, ESR1, GALNT2, ILF3, PARP12, NSD2, CIRBP, ANP32E, TGM3, PTPRF, KRT4, CLCN3, PTK6, TGFBI, TFRC, DPP4, TRIM29, TBC1D31, CXCL8, DSG1, KIF11, MSH6, IGF2BP3, CENPI, PSMB2, ARL4C, KLK8, NCAPG, TOP2A, PDXK, RAE1, PRPS2, MCM5, PRSS3, SCNN1B, FANCI, SPINK5, MLF1, DCN, DEPTOR, MDC1, PSMD2, KRT1, SLC35G2, PRC1, OPA1, ACKR3, TARDBP, SMC3, IL18, SLC6A8, CCND1, TPGS2, GTSE1, BORA, DEK, NSG1

Column: Table_3.xlsx-Sayfa1-Significant_HPV18-associated_DE-HPs
Caption: different significant drugs were found targeting 38 HPV18-associated DE-HPs (hypergeometric p-value < 0.01) ( **Supplementary Table 3**)  Click here for additional data file
Genes (8): CCNA2, NCOA1, EZH2, BRCA1, CCNE1, AAK1, CDK1, CD44
